Source: Rummagene, which extracts columns of genes from supplementary tables. Genes are given as human symbols even where the study used another organism, and not in the table's order.

Genes (5): CDH1, CDH2, GAPDH, S100A2, SMAD4
Column: 41420_2023_1661_MOESM1_ESM.docx-0-Gene
Caption: in most PDAC specimens was significantly higher than that in the normal samples (Table **S2**)  Supplementary Tables

Paper: PMC10533899
